Paper: PMC8865054
Gene lists read by software from the paper's tables and supplementary files (Rummagene). Names were converted to human gene symbols, whatever the organism studied; row order is not kept.

Column: NIHMS1776711-supplement-2.xlsx-Table_S1-Protein_name
Caption: was used as a control (Avilés et al., 2022a). Of 103 putative Fat3-ICD interactors (**Table S1**)
Genes (62): ALDH2 ALG2 ANK2 APC ARF1 ARF3 ARF4 ARF5 BDH1 BRSK1 CCN6 CTC1 DCAF7 DCLK1 DCLK2 DDX17 DDX5 DLG1 DLG3 DLG4 EVL FRK HSD17B10 KIF5A KIF5B KIF5C KLC1 KLC2 LNX1 LNX2 LRRC7 MAGI1 MAGI3 MAP2 MAP6 MARK1 MARK2 MARK3 MAST1 MATR3 MDM2 MOCOS MPDZ POLDIP3 PPP1CA PPP1CB PPP1R3A PPP2R1A PRPS1 PRPS2 PTBP2 RAG2 RPTOR SFPQ SMO SNRPD3 SPTAN1 STN1 TANC2 TIMM50 WDR47 WDR6
